Paper: PMC11367818
Gene lists read by software from the paper's tables and supplementary files (Rummagene). Names were converted to human gene symbols, whatever the organism studied; row order is not kept.

Column: 40364_2024_Article_645.nxml-Table_1-Category
Genes (19): SLC2A1, SLC39A7, SLC3A2, SLC43A2, SLC27A2, SLC7A11, SLC25A39, SLC1A5, SLC39A14, SLC27A4, TFRC, SLC11A2, SLC38A2, SLC27A5, SLC25A28, SLC25A10, SLC25A11, SLC25A22, SLC6A14

Column: 40364_2024_Article_645.nxml-Table_2-Category
Genes (14): SLC27A4, SLC27A2, SLC2A1, SLC25A11, SLC27A5, SLC43A2, SLC25A39, SLC25A10, SLC6A14, SLC7A11, SLC38A2, SLC3A2, SLC25A28, SLC25A22
